Gene lists read by software from the paper's tables and supplementary files (Rummagene). Names were converted to human gene symbols, whatever the organism studied; row order is not kept.

Genes (1926): TNS2, ARIH2, RAB8A, DERL1, PRDX6, PIGQ, SAA1, SPTSSB, KCNG3, EMP2, VLDLR, MRPS26, PITPNC1, PLK2, OR8A1, MARVELD3, MSR1, ATP6V1B2, ACSM6, KIF13A, KAT2B, RAB9A, MTERF4, GFAP, SPX, CYB5R4, HAUS5, PF4, TAP1, BTRC, OR5AL1, DDAH2, CACNA1I, CALR, TGFB3, AIP, FN1, GABRA3, KLHL12, IFITM1, UNG, APOA4, IFT46, FLVCR1, PAPOLG, IRAK3, HSPA9, NLRC4, TH, NDUFB11, CYP24A1, RAB38, IFITM5, ZNF114, ERGIC3, SNX9, CAMK2G, TIMM13, SULT1E1, LIPF, FBXO45, DNAJA3, CASQ1, SLC22A5, RPS6KB2, KDM5B, FGF22, CRLF1, PDGFA, MGAT5, GPRASP1, H2AB3, CLIC4, PPP6R1, AP3M2, GRIK2, ADAM23, CILP, PSMA5, CHST4, LRRN4, PLXND1, P2RY2, GATA3, UBXN4, ANKRD27, CEP290, HLA-DQA2, BAZ1A, YKT6, CDH3, CLIP1, PYCARD, PDGFRA, CRHBP, CTSH, H4C12, KCTD10, G0S2, GJA1, BMP7, SEMA3E, SHANK1, TINF2, NOD1, FAF2, SETD2, CDKN2A, NRP2, IL6, CNOT11, APRT, ARHGAP8, C2CD4A, ARSI, SLC17A4, AREG, POLD1, APOD, CTNNA1, PDPN, TBC1D1, MRPS22, RUVBL1, CDC42BPG, SORT1, SAR1B, RNF11, PI4K2A, RAP2A, ACTA1, GMIP, DVL1, AKR1B1, SLC39A4, MMP15, H3C11, ZC3H12D, NDUFB5, SLITRK5, ATP8B4, TGFBR2, SKIL, SMURF1, PIGO, APP, EIF4A1, WIPF1, SLC22A16, PRKACG, SEC13, VCAM1, SLC39A6, CALM2, DSC2, GDF2, SHANK3, GGT1, MOS, LARP1, THAP1, PTPRN2, GCG, CCL5, AATF, APH1B, TNFRSF14, MAP4K5, TMEM225, COX10, YWHAH, MPV17L2, AMELX, MAPK15, CTDNEP1, REC8, REN, CNIH3, YIPF6, KLHL28, MAPK12, H4C4, DTNBP1, NLGN1, HRC, ATP5F1A, LMOD2, SLC35B1, PARP10, PRKDC, PAQR3, KCNV1, NCOR2, NOC2L, DARS2, SEMA5A, POLR2D, WRN, ACTN1, FGF8, SLC6A5, CANX, TRIB3, USP8, RNF2, RFFL, F11R, RAPGEF3, PCBP1, HLA-DPB1, CHD5, NDUFA5, KIT, CCR2, RAB17, PIN1, MSRB2, ANKRD1, SETD7, GNE, AK4, APOA1, SLC6A20, SLC26A3, CIB1, RGS11, PSMD10, MYL3, PKP2, P2RX6, GHR, PLPP4, CAPRIN1, NAB2, TG, NDC1, RS1, NPEPPS, SLF2, DNM2, EFR3A, THOC6, TGM2, UCHL5, PITPNM3, DIABLO, KDM1A, KERA, RANBP2, FGF6, ELANE, CYC1, FEZ1, CLN3, SNAPC1, OR4K17, HNF1A, EDN2, TSC2, CASP5, CNGA1, TPCN2, CXXC4, CXCL12, ANXA5, SLC2A13, SLC26A6, ERCC6, CALB1, ATP5F1C, KMT5B, NDUFB2, ATF5, NFKBIA, BCL9, PAK1, DDX41, GNB1, CD44, BCAS3, ARHGEF26, HNRNPH2, ACHE, RPL15, TOB1, EGLN2, TWF1, PSMD6, QKI, VTCN1, BBS2, MAN2A1, MEF2C, CITED1, GPX6, DHX36, PDE9A, GNB3, SLX1A, PABPC1, SEMA3B, PIK3R5, KCNH8, FANCG, ITGA9, DBF4B, PSMC6, APOL6, NDNF, RPL7, HOXC13, MAEL, KCNA2, KMT2A, ING2, TLR4, KCNJ2, VIL1, TNKS, UFL1, PCDHGA4, MACROH2A1, TIMP2, CDON, PBX1, ZFPM2, SLC17A9, CD28, GHSR, GNAT2, HMGA2, NHERF1, SAP130, GSK3B, VNN1, HK1, SYT1, EIF2AK2, DBH, ARPC5, CAV3, HLX, UIMC1, UBR2, BMP2, LYPLA1, CBX4, ATG4A, ZCCHC17, SOS2, RPL26L1, UFD1, PABPC4, TRAF2, PRMT5, PRKCE, ITCH, TRIB1, MMP14, CHRD, ACTR3B, NOS2, WDR75, DAG1, ABHD3, SYNJ1, SYT16, ATP5MGL, CLU, PFN4, BMP4, EHD2, ARC, TPP2, ABL1, TRAM1, CD46, MALT1, ACO1, TKT, GPR21, SP3, PRDM16, DOCK4, FICD, NPY, TRIM27, PDK4, OR7D2, NUP42, FOXH1, CEP135, CDC5L, HOXA5, CASP4, EZH2, ELF4, CLSTN1, RPS3, PNPLA8, CDC42, PIK3CG, RNF7, KCNE1, CDK5, DYNC1H1, RHOA, CCDC88C, RELA, CCT7, RSAD2, KCNJ5, SLC17A1, ACE, RPS6, DACH1, PLCD1, HADHA, EDN1, AAAS, HSD17B7, SLC3A1, EPHA3, CSNK2A2, ITGA1, NDUFB3, FMO4, HAND1, RAC1, PPID, SERPINB3, MIF, LCN2, CD14, SOX11, C3, OR2Z1, SEMA6C, IRAK1, AKR1D1, VARS2, UBB, SCAF11, PSMD8, HCLS1, SUMO2, MTOR, XRCC2, PTK2B, RRBP1, TMX1, BMPR1A, IKBKG, MGP, UQCR11, CCDC47, CHRNB1, SCX, PDE2A, TSEN15, FADD, AVP, OMD, RRAGA, SNW1, REG1A, IL18, FABP1, FBXL20, RGMB, GNS, TGFBR3, SMOX, UBE2B, PTGS2, ATP6AP2, CHST2, SPATA9, SLC35F6, TIAL1, TOPORS, IL31RA, WDR36, POLR2J2, STING1, SUPT7L, COL11A1, CTH, GRM6, CRHR1, SFSWAP, MCOLN1, PIH1D1, RIPK2, ACER3, NABP2, ALDH3B2, IL10, WLS, CCR7, CEBPG, ZNF280D, LBX1, DUOXA1, ADCY3, IL36B, CCL2, SIRT2, SMAD3, GPC3, NDE1, NEXN, S100A12, PDX1, MAP3K12, CD48, DAZL, FAM9B, ATXN1L, SPAST, HSP90B1, EIF3K, UNC5B, FZD8, ANAPC10, SAMHD1, NAA38, PTPRK, EHMT1, TC2N, FOXO4, CD36, ELL2, SNX10, SYT7, MED1, NEUROD1, ZNF577, CLRN1, CLDN2, E2F1, PCK1, COQ8A, IL3, TENM1, APC, UNC5D, COL4A6, COL1A1, NCDN, COX5A, OR51F1, MELK, ADM, NUBP1, RPTOR, ZAP70, EIF4A3, ARID3A, HAT1, TNNI3K, FECH, PIGH, SYT13, HGD, CPNE1, SCNN1D, BCL9L, CLDN18, ALDH1A3, RBX1, ANP32E, SH3GL2, MORF4L2, PTPN9, ZFHX3, NDUFB10, ATP6V1E2, UGT2B17, LAX1, SCFD1, AMY1B, RBM15, EPO, BCR, FCER1A, ITGA5, BARHL1, GNG7, MAPK3, MDM2, PRKCA, TPPP, POLR2H, ABLIM1, TPPP3, EML1, SPTLC2, UROD, NUDT16, BRCA2, LCT, PDCD6, PDLIM5, CLP1, EDNRA, RPL9, LMO3, NOS3, DAB2IP, LRRC4C, PHYKPL, AKAP13, ATP5PO, RPL29, PRKAR1A, FFAR2, ALDH18A1, IL1RAPL2, N4BP2L2, PLCG2, OFD1, OAT, UBE2D2, MSN, DAPK3, FTHL17, DDX11, PIK3R1, EEF1A1, LDB1, CRYZ, NEURL1, VCP, EQTN, SHH, RANGRF, THRAP3, CTNNB1, CASQ2, PLA2G15, UBR5, CUL9, PLBD1, ITGB2, FANCM, TAF9B, CSF1R, CHRNA3, PSMB11, CTCF, PDPK1, DNAJA2, CCL21, TULP3, HIPK3, MSC, AVPR1B, TGFBR1, ABHD10, AP4E1, NDUFS8, MFN2, RCC1, BAK1, APPBP2, PIK3R2, AAK1, MMP25, LRRTM1, EPAS1, KMT2E, VAPB, CNTROB, ALOXE3, KCNH1, ADCY7, WDR97, SCRIB, DDX5, SCN2B, HSPBP1, GCKR, CEP152, ROCK2, OPALIN, MAPK1, DHFR2, CDK6, IGFBP2, SMPD2, PAM16, NPC1, MYOG, CCDC80, TECR, F12, ISG20L2, NRTN, PIGU, DNAJC19, TSPAN14, SENP2, VASP, SNCA, FLT1, ATOH1, FLAD1, CYLD, DHX58, UBA52, UGT2B7, SLC6A19, STX1A, RAPGEF4, SLC38A2, INS, RXRA, PIKFYVE, TAL1, MEN1, HTR6, ARSJ, NECAP2, ATF1, SAE1, SLC16A6, NACC2, KCNJ10, NGDN, ATIC, ADD2, TF, GCNT2, VPS26C, FOS, ENO4, ANK3, MYH14, RD3, SCN1B, NFX1, PIK3R3, CACNG2, HYAL1, HSPA5, ASNS, LGMN, EGLN1, CD4, RPL6, HPRT1, ECM1, FGF1, SEC31A, STAR, PAX7, CDR2L, AHI1, HLCS, CAV1, SLC17A8, F3, PEX13, KIFC1, PIK3CD, FBXW7, ARHGEF1, CANT1, TCF3, TMED9, KIF14, GMPR2, ZBTB49, MPPE1, IL2RA, SERPINB1, SLC25A24, CFTR, BAIAP2L2, ARHGEF9, CHRM2, HOXB8, PITX2, ID1, ENO2, PRKAR1B, RAB5B, CR2, XRCC3, POMC, A2M, RGS5, ATAT1, LPCAT1, IFNA2, PLD1, NCOA3, TICAM1, AURKB, KLF2, ITPR3, SGPL1, MAP3K5, CCNB1, NOTCH1, MYL7, CHIA, PLA2G3, DXO, PPP2R3B, EIF5AL1, TNRC6C, PSMD11, PALM, DOK2, SPHK1, CEP72, AURKC, LTA, KCNK3, CLCA4, ANO3, NDUFV2, TLR1, DYNLL2, HSPD1, PPP2R1A, HAS1, SPTA1, DMAP1, PRKACB, DCN, HTR1D, ARCN1, RNF216, LXN, HSPA8, DNAAF1, KIF11, B3GALT2, AACS, SLC1A7, ADAMTS1, SGSM3, MTRF1L, WBP11, IRS2, LAMTOR3, SRC, GRXCR2, ACOX2, NRP1, ANXA1, CXCL2, GOT1, POU2F3, HOXB4, NECTIN4, MYADM, AZU1, JMJD6, PTH, ZC3H13, ACTR3, IL1RAPL1, GLI1, RPS6KA1, ZBTB38, JAK2, CCL24, CD59, TAOK2, GSTP1, VEGFA, CERK, IFNA17, SIX1, PSMF1, NUP54, HDAC2, FGF23, MYH2, SDC1, SEC14L1, PHKG2, BBS4, SLC13A1, GABRG2, SRI, SNAP29, NOL3, SYT3, RSPH9, NAPRT, POU4F1, ATP5PB, CAV2, PLAU, MGST1, FGF3, FBN2, RTN4R, BUB1B, CBX8, RGS16, COX7C, PCOLCE, TAF1, SHCBP1L, RDH10, FEN1, BRD4, MED26, SACK1B, H2AC19, SDR16C5, B3GALNT2, OR8I2, CDK7, STARD9, DLG5, MCIDAS, HTR2B, WFIKKN1, FMO1, ADCY10, CNGA4, GRM7, PSMB1, EGFR, ETHE1, TIGAR, LRRK2, CNR1, TMPRSS2, MYL4, CYCS, PTPRN, AGXT, LEF1, GUCY1A1, KCNS3, HACE1, DHPS, ASB18, THBS3, ARF1, ALDH3B1, NPPB, TSC1, RAB10, HTR3E, SETD1B, COL1A2, PLEC, MAPRE1, KCNK2, RAB23, TPH1, RNPC3, PRELID3A, TRIM40, LST1, NES, POLR2L, C8B, ANAPC1, CREB1, HELB, HNF1B, PSMA6, KCNJ11, TACR3, DAB2, PAPSS2, SLPI, TBX21, SERPINB4, PLEK, MAML2, HMOX1, CNOT6, XBP1, RBBP8, CLIC2, CCND1, STEAP2, PTEN, TAC1, PIK3CB, GRIN1, EN1, F2RL1, LOXL2, MAP2K1, SALL1, ABCB4, OBSL1, NFAT5, HIPK2, EEF2, PPP2R5C, IL33R, NKX2-5, GPER1, MED31, DRD2, SUN1, CCL14, ATP1A1, PRPS1, HORMAD1, CYP51A1, DNALI1, KRAS, GTF2H1, CAMK2D, ATP6V1B1, CYBA, EGF, PFN1, ACKR1, PTPN2, SLC44A1, RAD1, RYK, OR5P2, MTNR1B, IRX1, LTF, TBL2, DRD1, SLC28A1, WNT3A, PGM2L1, OGFOD2, GNG12, EIF4G1, TOMM20, GGT5, KLF15, SLC5A9, ADAM30, IL12B, SEMA4D, TAS2R13, U2AF1, DAAM1, PIK3R4, PLET1, PSMC3, FGF19, STK31, LHX6, MED27, ABCB5, FGF4, CHPF2, JAML, PSMB9, DLG1, PDP2, GATA4, GOLGA2, IGF1, PLCG1, ADRB1, KCND2, TNXB, NOS1, AKAP9, ATP1A2, SNAI2, RGS9BP, DIS3L, HNRNPK, SNX17, RB1, CAMP, OR9G4, GDF6, CACNG3, TRMT13, DRD5, MBOAT4, ZC3HAV1, ERCC1, CTNNBIP1, KIR2DL4, NF1, PLSCR4, MAD2L2, EPHA1, GNPTAB, NCOA2, PRKCD, MYO1A, PSMD1, TRPC7, HK2, MYF5, HLA-C, ARG1, GAL3ST3, ZIC2, CCL3L1, CERS4, ST8SIA6, GZF1, MED16, TIMP3, XRN1, CTLA4, SLITRK6, TP73, OLFM1, BAG4, CATSPERG, XPO1, CYP2C9, SOX4, H3C1, RGP1, KDM6A, JAK3, MRPL34, MAPK14, GDF7, MYO6, ICA1, NUP160, POLQ, PERP, RAB11FIP3, MIEF1, TNIP2, SLC17A3, NDUFB4, CNOT7, PPP1R3E, DNAJB1, PRDX1, CMTM8, CYP17A1, CYP1A1, VPS39, CCNE1, STAB1, MAP1B, MC4R, KPNB1, ATP2C1, NFKB2, HLA-F, BMP8A, GPD1L, CDK5RAP3, RICTOR, SFRP1, VAC14, RASA3, ACIN1, TRAF6, KCNC1, ASCL1, ACACB, SYT4, SYNE2, AMER1, FOXO1, RHOG, GPM6B, SOCS3, FKBP1B, PPP4R2, MST1R, H3C6, SIPA1L1, ATP5F1B, BAIAP2, MOGAT2, CYP26C1, S1PR3, ZIC1, UBE2S, SYTL3, PIM1, TARBP2, HOMER1, PSMD9, UNK, SKI, TRIM38, PDCL3, NDUFA7, ZNF675, EVL, ORC1, NSF, TNNI1, GPX1, DNMT1, RAN, TCEA1, H1-7, LAMTOR4, IDH1, ABCD2, PSMD5, SCPEP1, KRTAP4-9, TAB1, CDC27, ZNF189, SIRT1, ATP8A1, COL3A1, CHD4, DNAJA1, DCTN2, ADORA2B, CDK11B, TMED2, GPIHBP1, RETREG1, GNAS, EIF6, PPP2R1B, CNPY3, ZNF622, ACVR1, CORO1A, GALR1, NR4A2, PTPN1, SUFU, ATP6V0A2, SERP1, RAD9A, ALDOC, MYH7, CASP2, NFIB, AMH, IFNB1, MAL, H4C9, PTPN11, H4C15, VPS4B, HNRNPU, SCN5A, OR10H2, TP53INP2, RPS2, RAMP3, ERCC6L, ETV5, STAG1, SCIMP, PSMA1, CATSPERD, NPPA, LYN, HIF1A, IL23R, BECN1, PSAT1, G6PC1, CNOT2, NRXN1, PSMB3, OVOL2, ISL1, DEFB113, CERT1, CPLX4, UBE2E1, PF4V1, KIF22, TIRAP, HINFP, CNN2, IARS1, RASGRP1, HLA-DRB3, GATAD2B, PALM3, EREG, TUBG2, AZIN1, SLC25A32, LRP4, GSK3A, OR56B2, OBSCN, HIRA, MAPKAPK2, NDUFA11, PAX6, MEI1, GNRH1, RAB11FIP4, F10, SRD5A1, ESPN, FZD1, CDK11A, GHRHR, GPX8, SPRR2B, RAP1B, ARPC1B, HSF1, POLR2G, SMO, FNTA, RAB1A, KLHL22, SLC22A25, GDE1, AMN, CTNND2, PPARGC1A, RAB5A, TGIF1, ITGAL, SPARC, EP300, RAPGEF2, MARCKS, PKD2, B3GALT6, IL4, CYP4A11, GABRR3, TEK, GET3, SLC6A14, FGFR2, GRTP1, SLIT2, ADCY6, SMG6, FBXO5, FOXD1, CHRNA10, B4GALT7, TIMM44, ACCS, PIEZO1, IRAK2, CUL4B, PCSK5, TDO2, TLL1, TNFRSF1A, DEPDC1B, VPS37B, CCT4, CYP4F11, TXK, UBQLN1, PRKAR2A, IRS1, CAMK2B, PDCD6IP, HMGCL, FLNA, NRG1, PMPCA, MYOC, PPP1R12A, FMN2, PLA2G4D, CALCA, KCNIP3, DMTN, MRPS7, PPT2, IL6R, PNPLA6, FKBP1A, ECE1, DIMT1, ADORA1, GRK2, RHO, ALG13, TNFSF12, WNT8B, CPS1, HEY2, KCNK9, CACNB2, CYP2A13, NPHS1, SFN, TENM2, CEBPB, NCS1, VGF, IGFBP5, VWA1, SMAD5, RPL27, BAD, MNS1, F2, GABRG1, MED18, IRF5, UBE2J1, PRKCG, STX5, APOC2, REST, CEMIP, CDY1B, NDEL1, CD55, LOXL4, KPNA4, RPL22, MAPK9, UPP1, PLCB4, CYP26B1, RNF135, PSMG2, AP1M1, YDJC, NLRP3, SEC24D, TRPM4, DNAAF19, SGK1, PRKACA, UTRN, PHACTR4, GAS6, POLR2F, NRBF2, PTGER3, UBC, EPC1, TCF7, AGER, SSTR5, C1QC, FER, SFI1, SLC8A1, GLI2, SIGLEC1, NECTIN2, NDUFC1, AIF1, BRCA1, IL5, SCN3B, PSMB8, TOPBP1, PSPH, PSMB4, MRPS18C, EVC, WNT9B, MECP2, CETN2, RPLP1, OOEP, SLC1A4, LAMA5, LHX1, EEF2K, PIGG, ACAD9, POLA1, LMNTD1, HIPK1, DDX6, FGF5, CNOT3, HSPA1B, TCEA2, CDK16, RUNX1, HCRT, RPS6KA5, IST1, CUL3, DDX46, CDCA5, HLA-A, RPL32, IKBKB, JAG1, NPY2R, CLOCK, PSMD12, COL4A3, ADCY2, TYRP1, KLRF2, KLF4, CHD1, KLHL31, UQCRHL, SOS1, RAPSN, DCPH1, IL2RB, PPP6C, ASIP, HOGA1, LTC4S, ACAD10, MAP3K7, ZFP36L2, PINK1, UBR3, ITGB5, CHST9, FGF9, CSNK2B, PIK3CA, CLK3, SLCO1A2, STK25, S100A1, NUMA1, PMAIP1, IGF2BP1, H3-3B, HINT2, CNGB1, CD81, SLC46A1, CFH, CPEB1, RYR2, HLA-DRA, GRK5, EIF2AK4, TIAM1, TSNARE1, TRAF3, GFPT1, CASP7, MYH6, FABP3, LIPT2, NPM2, RFTN1, UBE2D3, PHOSPHO1, NCKAP1L, SH3PXD2A, BRAF, TRRAP, SART1, NCBP1, UBE2D1, ATP7A, TACR1, LCMT2, IFNAR1, MAT2A, PARD6G, OGG1, IL17RA, EPHA4, TAT, IFNA4, PSME4, ZFPM1, RPL41, SORCS1, PEX19, HCN3, PKD1, SLC22A23, TLR2, ATP6V1D, PRKAR2B, RABGEF1, TGFA, FGFR1, INSIG1, SULT1A3, HEYL, FAAH2, BGLAP, KAT8, MYO1G, ITSN2, FBP1, SLC4A10, TBX3, IL1RN, IL12A, CDKL1, BCL2L1, TFAP2A, CDX1, PAK5, ATP6V0B, PMM1, CSF3, TRIM25, KIF26B, RAB3IP, MYCT1, DNAJC3, PTAFR, ALOX5AP, SLC39A1, CHL1, LDLRAP1, BAG6, DHX15, CAMKK1, PLA2G2C, PSMB10, CIB2, MARK1, CD8A, MGLL, ACOT8, NEDD9, RENBP, HDAC7, PIP5K1B, CALM1, SCARB1, ANAPC5, TPCN1, PXN, DEFB1, LGALS9, TRMT44, SORD, SCN11A, NUP107, GNG3, NRIP1, RAB7B, SQSTM1, SLC44A4, EIF2S2, FLT3, CBR3, DTD2, MOG, TRIM37, GRP, MTCH2, RORC, CXCR3, RAB37, RTL8A, PRDM4, IFT122, MYCL, SLC5A8, DDX28, NR2F2, AGFG1, TGFB1, USP13, DHCR7, STAP1, RIPPLY2, IL4R, PTBP3, FMN1, AQP1, IRF4, MMP28, TDRD3, PSMA8, ADRB2, MATR3, ADCY5, TFAP2B, TUBA3C, APC2, PSEN2, TRPV4, TFE3, GHRL, OR8U3, ORMDL2, NAGLU, TRIM16, COL17A1, PEX7, MUL1, TDP1, CEP70, OGDH, GPS1, ISL2, PRKCQ, NR1H3, CCNA2, VTN, NANOS3, KANK1, MESP1, BABAM2, TCP1, DMD, DPYSL2, SUPT16H, AS3MT, PPARG, IFT20, STX4, HJV, PLA2G5, MMP11, GAB1, THBS1, NIM1K, ATP8B3, GUSB, WNT3, SSB, THRB, ASF1A, CYP2D6, MRPS16, SPP2, KCNMA1, PAQR5, NID1, CD9, NAPEPLD, MED14, NOX4, SOX9, KRIT1, NPSR1, DDR1, SFTPD, DYNC1LI1, SSTR3, CDC14A, PTGES, NPTX2, TBX1, MYC, FBLN1, HRAS, RPL3, CRYBA1, NSDHL, TOR1A, PPP2CA, IFNK, IFNG, ATP6V0D2, PADI2, PDGFRB, POLR2E, CAPN2, WNT7A, ATP2B1, ZDHHC15, H4C3, KIF27, RAD23B, COL11A2, PPP2CB, TESPA1, BDKRB2, JAM2, UNC13B, TRABD2A, WNT5A, RFC1, RGS12, CXCL9, SYK, PSME2, PLXNA1, COA8, NTRK1, ASPH, RUFY1, CACNA2D1, ZNF451, WFDC1, PPP1R17, COLEC12, SYTL2, UGT1A9, RHNO1, NDUFA12, ATP5ME, SPINK5, RPS27A, ACVRL1, CHI3L1, MAP3K11, CLEC4M, CASP8, HELLS, P2RY1, SFPQ, CCL25, SEC24A, SLAMF1, ITGB1, GLYATL3, GNAI1, PJA1, AXIN2, IFT140, PHACTR3, BMP6, SLC7A2, ITPKA, RLN3, CNGB3, LYST, NOG, SERPINB10, ACOT4, MED6, PAN2, TET1, TXLNG, CDC7, SLC26A2, TNFRSF10B, KCNE2, TCN2, B4GALNT2, RPL35A, PHB1, SLC8B1, ADCY4, SAP30, NTRK2, SIVA1, GLS, SLC26A7, TP53, ATP6V1H, HLA-DRB5, ALKBH8, PSMD2, HFE, ADARB2, FGF7, NPFF, MBD2, MSH2, ATF4, SINHCAF, ARHGAP35, KRTAP6-1, SKA1, AKAP6, ACACA, BMPR2, AURKA, PIK3C2A, UXT, ATP1B1, FOXF2, RBBP7, STXBP5, CTR9, SNTB1, CCL11, ST6GALNAC1, ZDHHC6, FGF12, ERBIN, PLS1, MAT2B, SEMA4C, H4C6, RPS3A, ASMTL, MAPK7, TAF6, LIG4, PUM1, PDS5B, VPS36, HSD17B4, GCDH, FAT2, RAET1E, ECH1, ADRB3, LRIF1, RNASEH1, GRHL3, C1QA, NGFR, IL1B, PLA2G4F, PRXL2A, LHCGR, PLEKHA2, SLC25A11, STOML2, PHF13, SP100, ATP1A3, MYL12A, SHOX2, BSCL2, RIC8A, OSMR, ACP3, PSMC2, CSNK1D, NXF3
Column: pone.0200003.s006.txt--Unnamed_64

Genes (1892): PSMB3, CRLF3, GNAS, NDUFAB1, XPO7, TBC1D24, TNC, PRKAR1B, MYLK, OTP, GP1BA, ATG5, MYC, KCNMB2, WDR19, ENTPD4, GRK4, IFNW1, CRB2, RTP3, GALNT14, RPA2, NTRK2, NDC80, NELL1, GAB1, PTK2B, POLD1, NPPB, PGGT1B, ZNF567, GCH1, PEX3, SGIP1, WIPF3, SIN3A, IL17F, RAN, XBP1, PPP1R12A, DHDDS, DISC1, ECT2, ADORA1, F2R, ATG4D, ST3GAL4, CCT4, CDC42EP4, NUDT19, TRIB2, ATF2, CACNG5, HLA-A, RAB29, WNK1, LUM, LEF1, LYST, ATP5F1E, STK25, MED27, MICAL2, TRDN, OPA1, SNCA, GTF2A2, TBXT, CCL16, TWIST1, THTPA, GPX5, RPL7, SP3, FAN1, BMPR2, ULK1, PLPP3, SDAD1, TOP2B, MERTK, RETN, TDG, GNG4, ZFAT, KLF5, KCNH1, ZEB2, AGRN, ACSL5, CEND1, OR5P3, NXT1, MIS12, CX3CR1, KLF4, PSMB9, TLR2, SRGAP2C, DNAAF4, DUSP22, TYMP, MACROH2A2, H3-4, RAB27A, RPS3, TNFRSF11B, KCNB1, H3C11, TNKS, HPCA, DKK1, CFL1, HMOX2, IFNAR2, CLASP2, SGO1, BMP7, FN1, TUBGCP6, LHX5, MRPS10, ARHGAP1, SLC45A3, ROCK2, PHKG2, KYAT1, ASNSD1, KCNE2, CNNM4, IL1B, TRIM22, RPS6KB1, PTGS2, TENT4B, VRK1, PPP1R14A, SOX9, VEGFA, SPTLC2, CUEDC2, ADD1, SLC25A15, STUB1, CDC42, LPAR1, FABP7, YWHAG, MYH7, THOC1, CD14, GFPT1, EXOSC2, PSEN1, SIPA1, LAMP1, DCAKD, GJB1, TDRD5, UGT2B10, LMAN1, DLG3, TSHR, RUVBL1, RNASEH2B, PDLIM7, NUP107, F7, HTR7, FXYD2, SH3BP4, SPDEF, SLC43A2, TEX101, SCFD1, RHOB, RAPGEF5, RNF5, BHLHE40, POGLUT1, IL2RA, PDE4D, DUSP8, TYK2, PRM3, GSK3B, CLOCK, OR4F16, CDK6, MRPL11, SPOCK1, VGF, HSPD1, HSPA1A, EDA2R, WNT10B, SORBS1, SEMA7A, MGAT2, ASNS, RDX, SOD2, SRC, RIPK1, CPLX1, CRIPTO3, ENPP7, GSTM3, CD36, CDC5L, RPL37, APOE, TAL1, TP53I3, SEMA5B, ENO1, SYNJ1, COMT, GSPT2, SERPINB9, ADNP, MEF2A, PDSS1, EDEM3, ADIPOR2, CES2, CHRNB4, GTF2E1, AGO3, CTDSP1, HMGB1, PLAG1, PCDHGA5, HDC, IL2RB, CDK1, CTNS, ST8SIA2, PCDHGC4, INPP5D, SMAD2, PLEC, CALB1, POLR3F, CCDC22, PLA2G1B, PPDPF, PLK1, NRAP, H3C7, BLOC1S2, CATSPER4, CSPG5, FLOT2, ABL1, LGALS9, DNAH9, RPL36A, CYLD, PRKAR2A, MAT2A, BCL2, CNIH3, ALOX15B, E2F1, ADPGK, COX5B, RBPJ, CSTF3, GNPAT, EYA2, NLRP3, RBBP8, TGFBR1, TULP2, TRIM32, ERBIN, GET4, GABARAP, MECP2, PSMD1, SHANK3, SIX3, SRD5A2, FABP2, ANAPC1, CHRNA3, MOAP1, SRGAP2, ROBO2, H3C1, PITX3, SSH2, PPP2R1A, ESPL1, CCL19, USP13, PHB1, B3GALT4, TANC1, TBX2, SLC2A4, KNTC1, PPM1N, RAD1, PRODH, SCN4A, CBR4, PIK3CG, PDE1C, GEMIN4, KCNA2, MLST8, THEM4, HEMK2, ETFA, DLL4, ARHGAP15, RHOF, POLR2E, PIK3R6, MTBP, FZD9, NFRKB, CYB5R1, FFAR3, AKR1B15, ABCB5, MRPS18A, ADRA1A, COL3A1, DAZL, PCYOX1, AQP2, HNF4A, KCNQ3, NMS, ZNF593, SUGT1, NOG, NOL8, HSPB1, STRA6, MSH2, ITGB1BP1, SLC6A4, CHRD, PLN, GPR15LG, RB1CC1, CSNK2A2, UQCRC1, GTF2H1, SEC23B, MRPL58, RBM15, ISCU, CHFR, RPL32, GBA1, POLR2F, SRP68, DCAF5, CCL2, OCRL, EVI5, ASIC2, NR4A2, PSMD9, ZAP70, CDK5R1, TESPA1, OAT, SCN1A, DRD2, DCX, CADM1, NDUFS4, VWA1, ADAM10, SCARB1, SFTPA1, GNB2, RAC1, ARID3A, ACAD8, PRKCG, BIRC2, EPS8L1, IGF1, ZIC3, SRRT, PYCARD, SPC25, APOBEC3F, PAWR, GATA3, DYNLL2, SPATA20, GDF9, P4HA2, ARHGAP4, IRF8, MAPT, G6PD, ALDH1A3, POU1F1, BASP1, CRKL, SEC24D, PDCD11, DYRK2, MSTN, TSPO, MAGEC2, ITGB8, DHRS3, GRIK2, INTU, KCNA6, ATXN7L3, CTCF, DHODH, PSMC5, KNL1, EIF3C, HMSD, PDSS2, VANGL2, SLC35A2, CNOT7, CAMKK2, PRKAA1, CALM1, CXCR4, PTEN, NANS, CNR1, HEXB, RET, AMFR, BRAT1, NDUFV2, SRRM2, TBR1, ONECUT2, BBS1, ENPP2, NCOA6, MED9, CHRNA7, PRKX, BPY2, CHMP6, NDFIP1, MAPK3, PIGB, SCN5A, CD38, EP300, TLR9, TBX3, RPA3, MRPL22, COL4A1, PIBF1, PROP1, FITM2, SRSF9, STARD9, TLR3, EEF1G, OR4C3, NR2C2, SLC25A5, TAF4, FIP1L1, BYSL, SOX11, PGM1, GRM7, ARK2C, H3C3, MAP2K6, TRIM67, DEPDC5, MAP3K20, ATR, ABR, MAST2, CD47, ANXA3, CARS2, ERBB2, FGF20, HMGCR, UBA1, PRKG1, XCL1, HOXA1, ANAPC7, ANAPC11, OGT, H4C9, CLCN2, PSMD7, WNT11, SLC17A8, ZC3H12A, TRNAU1AP, PRDM9, SLC22A17, MAPK10, KCNK2, H2AC11, CCR3, APOA2, CDH3, WNT7A, PRKACA, NPR1, SV2C, ACTN2, MCCC1, PIGZ, CDKN1B, NFKBIA, PTN, SNRPA1, GDNF, NKX3-1, CYP4V2, SHC3, PRDX3, PPP2R2A, PIK3R3, CTHRC1, CLASP1, SOCS5, TADA2A, SLC25A38, THNSL2, KPNA6, IL13, SFR1, CEP57, PHLDB1, CHAC2, CANX, ASAH1, CAV3, DYNLT1, ERMP1, SERPIND1, NLGN4X, AKR1C3, CYP2B6, CYP2C8, SLC6A8, GJC1, ELP3, GLS, TNF, ITPK1, DQX1, RPL38, CCT5, PSMD11, CNOT6, PGAM4, PICALM, ADAP1, RBCK1, IGBP1, GNPTAB, SNAI1, TRIM37, HES1, IL5, RDH11, TTK, TCHP, CCDC88A, CD84, FOXO3, ADGRF5, ARL6IP1, CYP4F2, SCAI, CCT2, HTR2C, GK5, RNF10, GNG7, NR1H3, LRP8, ATP6V1A, DNER, BEST2, FBLIM1, PSMD6, SLC20A1, PSME1, PROK2, PLG, EFNB1, IL6, FANCA, ENG, MEF2C, ITGA3, NR5A1, ACTN1, SH2D1B, KPNA3, OMG, SEC31A, RAD51B, PTPN11, EIF2B4, MEGF10, PIK3CB, LGR5, GRK2, PATZ1, HLA-B, DAB1, BAX, USP17L2, SIRT2, RND3, DENND5A, SLC30A8, MEN1, UQCRQ, HS6ST3, BECN1, HEXIM2, SLC9A3, DAB2, TP63, FGF2, MSX2, HSPA5, KMT2A, SALL1, HTT, RPS5, RPL8, AOX1, RBFOX2, OR5H1, IFNA4, CCL20, CHD7, INSIG1, ARF1, CSF3, WLS, IL18R1, PSMD12, CLU, SNTB2, DDX20, PPT1, BRAF, UBA52, DNA2, SSR2, AP2A1, XDH, H3C2, TNP1, DAP, SPEF2, PAAF1, TPSAB1, INTS9, RAP2A, NR1H4, LONP1, PKM, CILK1, CAVIN3, CAST, KDM1A, CDKN2A, CRYGA, IFT74, ZMYND8, GTF2E2, MNAT1, SULT2A1, SELE, SMPD3, VCP, YTHDF2, RPS26, ALOXE3, KLF10, JAK2, ARAP3, DACH1, DHX58, MMP27, HRAS, SLC9B1, CDK5, ACOT12, SYT16, KCNJ1, MELTF, SIX1, SELL, TUT7, B4GALNT1, CYP46A1, PPEF2, MTOR, AMER2, CAPN13, TRIM40, NCOA2, MCUR1, ARRB1, ADCY7, PHLDB2, PEAR1, PRKAR1A, GABRA3, IL1R1, UGT2B15, MECOM, C1QBP, HYAL3, SLC3A2, S100A8, TCF12, CYBA, TRPV4, TNFSF18, PSMA7, ARID4B, CPLX3, BLZF1, HNRNPK, ZMYM2, MYOCD, CHRM2, COQ7, MRPS18C, ARHGAP6, SUPT3H, CCNB1IP1, ADCY9, STX1A, KSR1, PLLP, KPNA1, GPAT4, TRIM8, MTPN, ERC1, DHRS2, SH3BGRL3, GNG2, SPINK14, GBP1, IFRD1, PPBP, ADAMTS13, SERP2, KIF4A, IL17RD, TGFB2, CYP3A43, EFNB3, RPL13, FBN1, BAD, B3GNT6, CALM2, TTLL8, NDUFA13, STIL, WWP2, MKI67, OR8H2, CENPQ, PPP2R5D, DUOX1, CAMK2A, LAMA3, HNMT, ARRDC4, H4C16, FBLN1, NFIA, SOX4, BMPR1B, PLD6, CEP41, PLA2G3, SYNGR2, VAV1, ATG7, LACRT, PPP1R9B, STAP1, IRF1, VCAN, GCLM, CHRNA10, ADH4, TLE5, LEP, HACD3, CCNG1, FAT4, AK9, B4GALNT2, PTBP1, BUB1, GGTA1, PRDX1, NECTIN2, GNMT, CENPC, PROS1, ABCC9, UCN, DAG1, DRD1, UBE2J2, PAICS, SYNE2, BTK, PALLD, PDE6B, PTPN6, LRGUK, SUFU, ACSL3, P2RX7, NRP1, IFNA2, SNX4, TEX15, TARDBP, SLC7A9, EIF2AK3, TBCK, MYH4, MEIOB, MSGN1, TEK, PDX1, FKBP1A, GRIN2D, PCBP2, GPRC5B, POLH, CITED2, DNMT3A, TNFRSF13C, GJA5, FBLL1, SLC22A16, CREB1, CSGALNACT2, C1QL4, NDUFB4, WNT4, ADCY4, CDC25B, NUP50, SECISBP2, CRH, ECI1, CCNA1, TAF6L, DTL, CLTCL1, PGR, SYCP1, NUP54, ICAM5, TNFRSF11A, ARSI, STX16, USF1, CDC27, FYN, S1PR4, DRD4, NECTIN4, PSMC6, SLC13A2, TWSG1, TNFSF4, AGTR2, FOXF1, EPHB1, CAPRIN2, EIF5A2, GAPDH, CCL15, ODAD3, ITK, SLC24A3, PRKCA, CD8B, E4F1, TBC1D5, APTX, TBP, ENO2, KCTD17, B2M, S100B, RPS6KA3, AKAP1, PGK2, KIF2A, HTR2B, CTNNBIP1, SLC1A2, CASC3, TCAP, ILF3, BBS9, GNAI3, KCNH2, OSBP, NOS3, FBXO7, OGG1, POLR3G, GPC4, CLIC2, PADI4, LIF, CDS1, BMPR1A, RPL34, UPF3B, SOD1, GPC3, ANAPC10, RACK1, GCK, AIPL1, CCDC80, SNAP25, AGO2, STAT1, KIF20A, RAD51, LIMS1, MAG, PLA2G10, CALCR, PPCS, FOXN3, PABPN1, GPX7, PSMD10, GOLGA2, ZPR1, INS, COL5A2, MRPL2, MAVS, TCF7L1, IL23A, SOCS3, ECH1, FUCA1, CRIPTO, GADD45A, H3C8, JUP, DTX3, NOTO, CCT3, TBX1, PKD2, EPB41L3, GHRL, NR4A1, SHC1, REL, PRKAA2, CD55, MIEF2, CCL5, SBDS, VTI1A, SERPINE2, PAFAH1B1, FGD2, RNF2, PIK3CD, FZD4, IGF2, MMP9, RBM14, HLA-DRA, TMPRSS2, DAND5, MFSD8, TNIP1, PLPP1, FAM13A, PSMF1, CRHR2, U2AF1, MAP2K3, NUP58, CUL4A, CYTH1, HIF1A, SLC32A1, FAP, NCOR2, IL15, APLP2, DGAT1, HM13, CRNKL1, CD300LF, RNF217, ACTG2, HLA-DRB1, BEX3, LYN, FLT1, NOD2, FOXE1, CORIN, NCKAP1L, TIRAP, CHD1, POLG2, OPLAH, P2RX1, NTRK1, SLC2A2, OSM, SLC22A1, TUFM, F13A1, SLC23A2, EPB41L5, RPS27A, ISG15, CCKBR, CSNK2A1, DUSP19, PDGFB, OR5L1, FCER1A, RBBP7, LRTM2, LILRB3, KIF5A, VAMP7, EXPH5, CRY1, BBS4, PHACTR4, KRTAP12-4, AKAP13, ASPA, KCNJ4, ARF4, RYR2, BMP4, SEC16A, GRPR, SP100, H6PD, WFIKKN2, RXRA, GSK3A, CASP9, WASF1, F2RL1, H4C5, ACER3, NEK1, SLC8A2, ADAR, HEYL, HSP90AB1, DHX33, MALT1, RIPK3, CLDN7, MAGED1, CCL4, CD2, DCN, KRT33B, NGFR, PAPSS1, PATL1, TAF1, TRIP12, SOS2, CEBPB, FGF9, SMO, WDR75, SLC38A2, CTNNA3, ARV1, DOCK7, CPTP, TP53INP1, ATP6V0A4, PSMD3, ALOX12B, IRAK3, PRPS1L1, CYP7A1, E2F4, EEF2K, ETFB, NKX6-1, ATP6V0D2, BTC, HDAC4, KISS1R, NRF1, AOPEP, CASP10, LDLRAD4, TRIM21, NRG4, OR56B4, CLDN6, OFD1, WNT2, CAMK2D, EHD2, FGA, NOX4, SET, GJA1, GPD2, RAB1A, DNAJC19, DCSTAMP, UBR1, AGXT, GLUL, SYT7, CAPN3, PRKCZ, MAP3K12, CALM3, BPNT2, ITFG2, RPL41, RGS14, MYBBP1A, PPP3CB, ABCC2, H2AC25, SLC5A9, DYNC1I2, SYNGR1, RFX3, NUFIP1, H4C15, CD72, ALB, MVK, PRF1, LAMA5, FBH1, CER1, TLN1, GABRA4, NCF2, PDE2A, FCN3, ALPL, IL26, CHRNB2, DLX5, TRPM2, H2BC11, RSPH9, PRKN, RAF1, TOM1L1, CHRND, ST6GAL1, NAPA, HHEX, PLA2G2C, BID, GNG10, PSMA6, TXNIP, DLG1, PPARA, CALCOCO1, NDUFA3, CAV1, MASTL, CACNA1A, GALNTL6, ATP6V0A1, TBX21, OCA2, AGO4, PIK3R4, CD6, TAS2R30, SNAPIN, KIAA0319, SPG11, ELANE, SORBS2, RPL22, SLC44A3, CALCA, NADK, CCL11, KCNC1, CLK1, PSMC1, DAGLA, RAB33A, EGFR, TPR, IPO8, SELENOS, CTRB1, WNT5A, XPC, NEFL, IFT46, SMPDL3A, CCKAR, RORC, DSC2, DEFB114, TJP2, GTF3C2, NSMCE2, PIK3R2, ALDH3B2, KCNK6, LRPPRC, TGFBR2, NLN, AGPAT1, MAP3K9, ASB2, CD2AP, BCAN, SP1, SERHL2, MARCKS, GLI3, APCS, VSIG4, DHDH, NDUFA12, AHSP, DDR2, C1R, PZP, LURAP1, PPARD, JARID2, HPS4, BEST4, ITGA6, CCN1, INHBA, ESR1, CDH7, HMGB2, RNF175, PFKFB1, SHH, SMAD4, UQCR11, ABCG1, H2BC21, MGAT4C, TERF1, CXCR5, GNGT1, HLA-DQA1, CCNB3, UBE2L3, CHST15, MAS1, RAB11FIP2, GCNT2, MARK2, SPOPL, L1CAM, TLR4, MTHFD1, FSCN1, NDUFB10, FGF23, NDEL1, SPAG4, CDY2B, RGS12, SRR, SEMA6D, ACAD11, ELMOD3, H4C8, RARA, CYP26A1, EPCAM, SCRT2, WNT1, POMGNT2, PSMB6, TBCA, MYH6, PSAPL1, CCK, H4C6, SYT1, PRKCQ, NBN, NSD2, ELMO1, KPNB1, MAPK1, KRT8, SPIDR, GPX1, PSMA1, ABCB6, ADGRL1, HK1, TNFRSF12A, MYH15, AACS, SSTR3, PEX2, MRPL4, H3C4, TAP2, SLC44A5, LAMC3, SNRNP70, DVL1, POLR1D, SLC5A3, PIK3R1, MGLL, CHRNA2, DCTN1, SMARCC1, ADCYAP1R1, RACGAP1, FCHO2, MAD2L2, EPS8, RECQL5, SPINT1, AHCYL1, RPH3AL, RPS2, RNF14, KITLG, MYH9, SLC25A13, KLHL2, SGPL1, TP53BP1, OR10H5, RAG1, FARS2, CBY1, EIF2AK4, HOXA11, ARAF, ZNF385A, SPINK6, IDH3B, PRDM14, YWHAH, INSIG2, STK39, HDAC10, MYO10, SLC1A3, CLIC5, TRIB3, RBX1, SLC35H1, EZH2, RPS15, SLC22A5, GRHL2, OR5K3, TET1, TAF4B, DHX36, AKR7A3, ARL3, G3BP1, TNFSF10, USP42, BRCA1, REPIN1, PRM2, FOXL2, APOA1, UNC45B, ARHGEF12, AKR1D1, IMP3, NFKBIZ, MINK1, PLA2G4C, RNF31, ABCA12, ARHGEF7, FER, H2BC1, IFNA21, PBLD, TAF5L, TDP2, CUL3, RNF40, CSRNP1, C4A, ITGB3, DLL1, NCF1, NF1, ZNF451, SPTBN4, HCAR2, KATNA1, SPPL2B, BCKDK, RPL30, CLEC4D, WNT7B, CYP11A1, MAP10, TP53BP2, STIM1, ACVR2B, PLA2G6, ZSCAN2, TNFSF14, SLC4A9, OLFM1, CACNB4, NR0B2, BCL11B, DNAJC13, GNA11, RANGRF, FAM3B, CSK, CYCS, GOLGA7, ZBTB14, CYP27B1, HKDC1, CTSZ, PRDM4, F11R, HOXB7, JPH4, MYD88, PTK2, BCL2L2, CWH43, TRPV1, PCSK9, TMEM79, ATP1B1, TIAM1, REST, NEFH, ANK2, SPAST, IDE, LST1, SHANK2, TGFB1, FGF8, AXIN1, TP53, NUDCD2, PPP2CB, SYT8, PKP3, LIMK1, DSE, KIF22, ORC3, ATRIP, POFUT3, SLC10A2, LCK, NAPEPLD, MRPL23, CPB2, VNN1, CD27, EBP, POLR2K, FGFR2, CD74, ACADL, EFCAB6, SH3KBP1, KRTAP21-2, SLC12A3, METTL21A, IFT25, KCNK3, IL12B, NAA11, PIGR, KLRC4-KLRK1, GAS6, UBQLN1, MED12, SLC4A11, C1QTNF2, GLUD1, HSD17B4, P2RY1, SPTAN1, CEP164, NRXN2, OR2D3, PITX2, PPP1R2, PHB2, SYNRG, STRN, ORMDL2, HORMAD1, SYCE3, NOTCH1, PSME3, TFB2M, SLC25A12, SYK, PPARGC1A, INSR, CACNB1, GRIN2A, STX7, TFAP2B, ATP2C1, GNG3, OSBPL10, P2RY2, NEUROG3, ACADVL, ATP6V1C1, AGER, CCNB1, MYOG, PCBD1, ABLIM3, ATP5F1A, EIF2S3, JUN, PRKCE, AGBL4, CTNNBL1, GIPR, SMCP, PDHA1, ACTR1A, NEDD4, PDIA3, EHD3, CYP1A2, MPO, PDGFA, CTDNEP1, SPDL1, MRS2, RBM38, LPCAT1, APEX1, VAMP2, ADGRE1, POU2F2, RB1, CERS3, PIAS4, ESRRG, ADM, ARHGEF16, HSD17B10, PAX1, AKAP9, PSMB10, VTCN1, PCBD2, NR2C1, HRH1, SOX1, RFX6, YAP1, KRTAP10-8, PIK3CA, FOXC1, ASPH, SEMA3A, PPM1A, EDNRA, RAD51C, DNAJC10, FURIN, SLC11A2, WNT6, RILPL1, CACNA1I, FOXC2, ATRAID, BARHL1, ATP5MC3, NSUN2, CXCL6, MED1, AVPR1A, RPL10, SOX15, CRELD1, TRH, KCNH4, ATP10B, HADHB, MYO7A, LMNA, NFE2L1, KIF13A, MET, ALAS2, ACOX1, NR4A3, LDB2, ERN1, CCT6A, POLQ, TUBGCP2, TTR, TRIL, ABRAXAS2, ACSL4, IQGAP2, MRPL51, TRIM72, CD163L1, CDA, POMT2, PKN1, PPP2R3A, RELN, RHOG, NHP2, NRARP, NUDT7, WIPF2, BCOR, FGF7, GNAZ, SLC14A1, AP3S1, OXTR, HAND2, PTPRJ, PML, NME8, HHLA2, YES1, E2F7, HMGA2, ACOT7, HDAC3, PSMD13, SOX8, LYZ, PLCG1, POT1, NOS1AP, NPC2, IFT57, KIF4B, CD86, HTRA2, CACNG6, FGF18, RALA, MTCH2, NHEJ1, LMTK2, NDC1, SMAD7, TCAF2, FBXO22, P2RX4, ITGB1, COL9A2, C1QC, EGLN3, DAB2IP, GDF7, RFC2, MT3, TMEM100, SGSM3, DHRS9, RABGEF1, KL, FGG, UBE2E1, PDGFRB, GPHA2, NFATC4, MEP1B, ZFP36, FOS, REEP3, RPF2, AP2M1, SIRT1, TOPORS, NDUFV3, PPP1CA, SSC5D, ASPG, SCRIB, VSIR, EMP2, SOCS6, ADCY2, CP, KDR, DOCK2, SNAP47, RPLP2, KLF6, ZNF622, H2BC26, SLC6A17, FBXW8, SLC38A7, TESMIN, ADD2, DDX1, ZNF274, TK1, SREBF1, PRAG1, OSCP1, NABP2, SLC6A12, RPS13, CAMKK1, FBXO31, SKI, IL12RB1, GCLC, NUB1, PROX1, MRPL43, CCNA2, LRCH4, EGF, CASP3, IFNG, APIP, PHF19, NRG1, GOSR1, ECM1, SMURF1, TNFAIP3, FSTL1, SESN2, ABCC8, GATA2, PDCD10, RRAS, POLR2I, DHRS4, SEC22A, PRDM16, CDKN2C, PSMA3, PYGO2, MRGBP, PARK7, HRG, PLAC8, SYNE3, MREG, FCER1G, ACO1, THEMIS2, ATP9B, DLX1, XRCC2, NSFL1C, DTNB, SDHD, PRKCB, COX6A2, FBXL22, MID1IP1, SPAG9, HTR2A, RPS6KA1, CSE1L, ASAP1, CENPM, NFIC, UBE2J1, NFKBIL1, CASK, BCL9, ECPAS, KCNQ4, MAP2K1, H1-10, OLAH, SLC2A8, AMHR2, FZD7, GRHPR, GCG, RPL9, CYGB, TNRC6A, EDN1, GNAI2, HBB, CTNNB1, SPRR2E, PNPLA3, UBB, BBS10, NGEF, NDUFC2, GINS4, PTK7, CHMP7, HOXB3, FOSL1, PTGIR, PRKAG3, SUSD4, TOP2A, USP22, EPHA5, OR5F1, KCNE1, SERPINA9, ERBB3, CLCA1, KCNJ2, AMIGO1, BAG4, PTCH1, NOS1, PRTN3, THBD, TNNT2, AKT1, NUP35, CDC23, BUB1B
Column: pone.0200003.s006.txt--Unnamed_65

Paper: PMC6049916 (part 19 of 145)
